Gene lists read by software from the paper's tables and supplementary files (Rummagene). Names were converted to human gene symbols, whatever the organism studied; row order is not kept.

Genes (18): TFE3, CIC, PAX7, STAT6, FUS, NCOA2, CCNB3, PDGFB, NR4A3, EWSR1, NTRK1, PAX3, SS18, CAMTA1, NTRK2, ALK, NTRK3, YWHAE
Column: 13019_2025_Article_3429.nxml-Table_1-Fusion_Gene

Paper: PMC12010672
